Gene lists read by software from the paper's tables and supplementary files (Rummagene). Names were converted to human gene symbols, whatever the organism studied; row order is not kept.

Genes (11): CCL20 EDN1 HBEGF MGP NFKBIA NR4A2 NR4A3 RNASE1 SULF1 SYTL3 VPS8
Column: 41598_2017_Article_12166.nxml--Gene
Caption: regression in a discovery set of enriched CECs from healthy control volunteers (n = **2**)  Candidate Genes from MicroarrayFold-ChangeHBEGFSYTL3EDN1NR4A2NFKBIAVPS8NR4A3SULF1RNASE1CCL20MGP

Paper: PMC5612952
